Paper: PMC8529103
Source: Rummagene, which extracts columns of genes from supplementary tables. Genes are given as human symbols even where the study used another organism, and not in the table's order.

Column: Table_2.xls-Sheet1-Additional_Table_2_Details_of_90-gene_list
Caption: Click here for additional data file
Genes (89): ACP3, ACTG2, AGR2, APOBEC3B, APOD, ASPN, ATP1B1, AZGP1, C7, CA12, CDH1, CDH17, CEACAM5, CEACAM6, CHGA, CHI3L1, CLDN18, CLU, COL11A1, CXCL14, CYP17A1, DLK1, EPCAM, ESR1, FABP1, FABP4, GATA3, GCG, GFAP, GJA1, GPM6B, GPX3, GREM1, HBB, ID4, IGFBP2, IGFBP7, ISL1, JCHAIN, KLK2, KLK3, KRT13, KRT14, KRT15, KRT19, KRT20, LGALS4, LUM, MGP, MMP1, MMP12, MMP3, MSMB, NKX3-1, NPTX2, NPY1R, PCDH7, PCP4, PEG3, PI15, PIGR, PLA2G2A, POSTN, PRRX1, PTGDS, PTN, RPS11, RPS4Y1, S100A2, S100A8, S100P, SCGB2A2, SERPINA3, SERPINB3, SFN, SFRP1, SFTPB, SLC3A1, SPINK1, SPP1, SST, SULT2A1, TACSTD2, TG, TH, TM4SF4, TSPAN8, TYRP1, VEGFA
